Paper: PMC8672601
Gene lists read by software from the paper's tables and supplementary files (Rummagene). Names were converted to human gene symbols, whatever the organism studied; row order is not kept.

Column: 13148_2021_1189_MOESM2_ESM.xlsx-Table_S5-Unnamed_1
Caption: 37 studies met our inclusion criteria, capturing global DNAm (n = 7; Table 1) [4**2**]  Additional file 2: Supplemental tables
Genes (66): PEAK1, CSPG4, KIAA1549L, IFITM1, RAB31, FITM1, PPP1R15A, RAP1GAP2, CTNNB1, COASY, CNTNAP2, BIK, CDK6, OTUB1, HTR3D, QTMAN, JARID2, SMIM3, TRIM69, IER5, CARNMT1, CLASP2, AHRR, MARVELD2, CEP135, ZBTB38, PRDM10, TPD52L1, C1QTNF3, TFF1, EPHA4, AKT3, BRSK2, PCDH9, TRPC4AP, VARS1, CAMKMT, ABCD4, ARF1, LRRC45, PDS5B, PRSS23, GSE1, MGAT5, MYO1G, GFI1, SEMA7A, ZFPM1, MINK1, TNXB, RARA, SOCS3, TCF19, NCF4, CDKN1A, ASPRV1, POLK, FBXW4, ZNF532, GNG12, DIP2C, CXCR1, PTK2, GPR15, ZNF267, TP73
